Paper: PMC8257608
Gene lists read by software from the paper's tables and supplementary files (Rummagene). Names were converted to human gene symbols, whatever the organism studied; row order is not kept.

Column: 41598_2021_93234_MOESM1_ESM.docx-0-Gene_Name
Caption: Biosystems Prism 7700 Sequence Detection Software, using the primer sequences generated from the GenBank (**Supplementary Table**)  Supplementary Information
Genes (9): ANXA1 FPR2 IL10 IL6 NPPA NPPB SIRT1 SIRT3 SOD2
